Paper: PMC12221639
Gene lists read by software from the paper's tables and supplementary files (Rummagene). Names were converted to human gene symbols, whatever the organism studied; row order is not kept.

Column: main.nxml-Table_1-Gene
Genes (9): COL1A2 IL6 OCLN SLC8A1 TJP1 TNFRSF11A TNFRSF11B TNFSF11 VDR
